Gene lists read by software from the paper's tables and supplementary files (Rummagene). Names were converted to human gene symbols, whatever the organism studied; row order is not kept.

Genes (586): ATM, IKBIP, SKP1, LRRIQ3, ACAD8, NASP, TNFSF4, LMO3, SLC44A1, SERPINC1, TMEM31, AKR1C3, GNG4, NIT1, FKBP7, CFHR2, SOCS5, ANK2, FBXO9, IDNK, LUC7L, ATP6V1C1, HDAC11, SLC23A1, HERC3, CD38, KCTD20, MBL2, ZMYM3, PIGA, STON2, PCNX3, DAZAP2, TCTN1, SPATS2L, GATC, TIAM2, PALM2AKAP2, GABRA2, ZNF213, NFIA, MLLT6, CA12, MORF4L2, ZBTB41, TRIM45, NDUFS1, DIDO1, CRYGS, HAUS5, MIF4GD, DCPS, NR1H4, HRG, SLC51B, CD8B, AKAP11, SC5D, EOGT, SELENOH, USP13, BCL7A, FGFBP3, HNRNPC, RRAGD, MIGA1, E2F2, CACNA1D, FAM162A, PDZD11, GIGYF2, NPAS2, ATP5F1C, WDR76, N4BP2L2, WDR5B, ZNF594, TTC5, ARLN, PRKAA1, SALL2, ADHFE1, NCKAP1, SF1, POLR1H, SFMBT1, MARF1, NPAT, ZNF333, FADS1, OTULINL, UBE3B, ATRAID, ZDHHC19, EYS, BOC, SGK2, GIT2, SLC2A4RG, ERBB3, NOL12, ARAP2, SPOPL, SEC31B, FCRLB, SPAG8, MPHOSPH9, TMEM67, RFX5, RAB8B, CPPED1, LRP8, EML4, NHLRC3, OCRL, CCNB3, RAPGEF6, EIF3C, ATP2B2, TRAPPC2, EIF4E2, COMMD6, HELLS, HNMT, TMEM178A, PPP1R16A, AGFG2, C3orf38, ALG10B, SREBF1, PLA2G12A, CAPRIN1, PECR, LRTOMT, CLYBL, PCBP2, A1BG, GLIPR1, CNOT6, ZNF497, PDE4DIP, L3MBTL1, KBTBD6, ST3GAL5, RGS5, ACAD9, PTGR2, MET, FMO5, CLIP1, TBC1D30, SZT2, CSAD, FANCM, SLC25A12, TNKS, RELCH, PABPN1, RPGRIP1L, MSI2, LMAN1, NDUFA7, ZKSCAN1, TANK, DEPDC1, CFAP96, SSBP1, RSKR, SFXN1, INTS10, PRKD3, ACSL3, CCNG2, ARL4D, TUBGCP4, NDUFAF3, BPTF, DCAF1, ZBTB6, LDAH, UBFD1, IFT172, HAL, EFCAB7, NT5E, SAMD4B, PAFAH1B2, ANKRD52, ANKFY1, PCDHB4, NUP58, EPAS1, TENT2, LCLAT1, CYP39A1, PEX1, TRMT44, MREG, FBXL20, LNPEP, PASK, F5, LIN7B, IDH1, GLI4, PDIK1L, NRP1, LACTB, NPIPB3, ZBTB18, TXNL1, RC3H2, MTO1, RHOH, DRC3, PLPBP, HMGA2, NPFF, NUDT16, WDR47, PCNX1, OSGEPL1, DCDC2, RDH11, PIN4, ZNF397, INTS6, KDM5B, PIGM, CP, SFI1, ZNF589, ZCCHC2, PLCD4, PAQR9, UHMK1, HSPD1, MAMLD1, BBS9, FOXN4, IKZF4, ZNF501, SRSF1, IKZF5, NDUFB6, ARHGAP19, MAD2L1, NGEF, ST3GAL6, TFB1M, TRAPPC4, MDM4, ZNF789, SEC22A, GFRA1, FAM114A2, ST6GAL1, TBL1XR1, IFT56, RPL37A, C12orf75, DMAC2L, CLN6, STX6, CCDC183, SNRPA1, FN1, MAP3K20, SKIDA1, NSD2, SLAIN1, ZNF396, ETNPPL, UGT2B4, TMEM64, TRAPPC11, LMBRD2, NID1, CDK2AP2, LCOR, KCNE5, HFE, NFS1, TAMM41, KHK, KALRN, DUT, ANG, CA5A, FBXO28, CKLF, AOC3, TRA2A, GK, GRTP1, ANKS4B, BRIP1, HUWE1, RNF41, MFSD6, IFT88, MAF, IL17RE, EYA4, UBE2W, FAM120A, RPRD1A, DCAF7, BOD1L1, SLC5A9, TCF7L2, TMEM107, FETUB, NIN, MGAT4A, PWWP3B, SBF2, TRIM4, VPS37A, SERPINA7, CEP97, ZGRF1, AGO2, SLC6A6, CYP4F12, CLEC2L, CCP110, ZMYND8, NLN, SDHB, CDK16, F12, SLC35D1, SLC16A7, LOX, RNF145, PFDN6, E2F8, PHF20, OSMR, SKIC8, NF1, CBFB, GALNT13, STX10, ZNF614, FXR1, FANCB, TMEM176B, TTN, SEC23B, RTN4, SOX13, AP3M2, PKD2L1, NME7, IFT70A, C5orf24, SAR1B, ZHX1, CASP8AP2, MIA2, TMC5, CDK19, MANEA, SLC25A27, HNRNPL, RPS24, TMEM170B, GMFB, RPL31, UPK1A, RAB40B, TGFBR2, KATNBL1, FAABTP, CDCA7, ZNF611, TMEM256, ACOT12, SLC41A3, KIF14, CSF3R, ANAPC5, PGBD4, RPAIN, CFAP44, HINT1, POP7, PTGR3, RBM15, HPRT1, ZC3HAV1L, PAH, PPP5C, TBCD, DCPH1, PCDHB3, NSD3, DDX6, RBL1, CFB, RFX7, MYO18A, TMCO6, PPARA, BBX, RDH5, VMA22, ARG1, ACAT1, TRIQK, TMEM237, NKTR, SHANK2, SCAF4, SZRD1, B4GALNT1, FBLN7, SDHC, ARK2N, EPB41L5, DCTD, CSTF2T, MAT2B, FANCA, CHMP1B, PRODH2, CDADC1, MED15, TRIM66, ANKRD44, ACSM2A, ZBTB35, PABIR1, SPTY2D1, LCORL, NAPEPLD, RTCA, ADAM9, LRRC8B, PRP4K, ESCO2, SYCE2, JCAD, CPT1A, NR0B2, ARL17A, EPB41L4A, PIP4P2, ALDH3A2, TF, PCDHB10, METAP1, STK4, RAB12, ITIH3, MSS51, DICER1, ITGAL, ARPC1A, ASGR1, BCAN, CDS1, C3, HSD17B8, CPS1, VPS13A, WBP4, MTMR7, DHFR2, RFESD, ENPP4, MARS2, ACSL4, RXYLT1, ANKRD13C, COG1, POU3F2, PBK, ACSM3, FBXO4, AGPAT3, TM7SF3, NR4A2, KNL1, LPGAT1, ZMAT3, WDR35, FAM229B, SMOC1, BKGD, THOP1, KLC2, PRKDC, MRPL19, FCGBP, RNASE4, ZC3H12B, UBA6, GC, GDA, LPCAT4, IMPDH1, TCEANC, POLD3, SNRPE, LCN12, CC2D1B, CRLS1, NFKBID, LYZ, CNTLN, AKR1C2, CDK2, PGRMC2, CRISP3, RBP5, CTSA, RALGAPA2, DRC9, KNG1, CTC1, PSEN1, USP31, SAMTOR, CMYA5, TBC1D8, MTHFD2L, SLF2, MGST1, SLC25A23, MAOA, WDR19, MTMR9, TGFBRAP1, ZNF214, JRK, SPHK2, TM2D1, CLCN3, ZNF638, SCRN3, CALM1, TTC3, SUB1, TMEM169, BAZ1A, EPM2A, TMEM9B, VWA1, CLSPN, RBM45, UBE3C, CBY1, TCIM, FBXO8, GRB14, EED, THAP2, TMED4, LDLR, HLF, GRIPAP1, TMEM50B, CFAP97, ANKRD10, MECP2, HCCS, SLCO1B3, RBBP8, DHFR, DPP7, CHML, PHF3, ALYREF, ETHE1, AK2, C2orf68, CCND3, SNAPC3, PIGZ, CCDC150, COA3, LTO1, LONP2
Column: 41467_2017_1954_MOESM10_ESM.xlsx-miR130a_vs_Ctrl_down-Gene_Symbol
Caption: RNA (b), and infectious HCV (c). The mimic and inhibitor exerted opposite phenotypes in Huh**7**  Supplementary Data 7

Genes (19): APOBEC2, GLG1, OCLN, ZNF346, CD3E, CX3CL1, MAP3K14, DACT3, NPC1L1, DNAJB1, PELI1, RGR, NUAK2, TBC1D20, ARHGAP22, DLGAP4, SMURF2, SYNRG, FOXE3
Column: 41467_2017_1954_MOESM9_ESM.xlsx-Sheet1-hsa-miR-122
Caption: predicated cellular targets which are known HCV host factors are shown in Supplementary Data **6**  Supplementary Data 6

Genes (8): PTEN, SLC11A1, RAB10, RGPD5, ECT2, SMAD6, IRF1, SMAD7
Column: 41467_2017_1954_MOESM9_ESM.xlsx-Sheet1-hsa-miR-17-5p
Caption: predicated cellular targets which are known HCV host factors are shown in Supplementary Data **6**  Supplementary Data 6

Genes (26): WDR37, RNF207, CDH1, TGFBR1, AKAP19, SCYL3, KCTD14, IQCB1, CHUK, RGPD5, IGF2BP1, CNOT2, GSPT1, MTTP, DOCK3, CCL3L1, IKBKE, PPIA, XPNPEP1, RABEPK, PKN2, TMEM135, DLGAP4, MAP4K4, CLDN1, HSD17B13
Column: 41467_2017_1954_MOESM9_ESM.xlsx-Sheet1-hsa-let-7a; 41467_2017_1954_MOESM9_ESM.xlsx-Sheet1-hsa-let-7b
Caption: predicated cellular targets which are known HCV host factors are shown in Supplementary Data **6**  Supplementary Data 6

Genes (46): ATP11A, ERC2, RGPD5, IRF1, CXCL12, RAB1A, INTS6, RAB5A, HCCS, IMPDH1, RAB10, PELI1, E2F2, MAP4, ZNF337, CHUK, STAT3, ROCK2, TTC14, DOCK3, RAB34, MTMR10, KMT5B, UBE2J1, VAMP1, CNOT2, ATG12, CNOT6L, GSPT1, DHRS12, PPARG, STIM2, RABEPK, SMAD7, MAP3K14, DENND6A, OSBP, DDX6, NPAT, LDLR, PTEN, ZEB1, PI4KA, RAB14, MARK3, SMAD5
Column: 41467_2017_1954_MOESM9_ESM.xlsx-Sheet1-hsa-miR-130a
Caption: predicated cellular targets which are known HCV host factors are shown in Supplementary Data **6**  Supplementary Data 6

Genes (28): TGFBR1, ATP11A, DNMT1, STX2, LTO1, CXCL12, CD209, CHUK, ETF1, HSP90AA1, RAB34, VAPB, HCCS, UBE2J1, RAB10, ERC2, TMPRSS12, RAB14, MTMR10, PTEN, PARP11, DENND6A, SNRPD1, DDX6, GTF3A, LDLR, PI4KA, MLLT1
Column: 41467_2017_1954_MOESM9_ESM.xlsx-Sheet1-hsa-miR-148a
Caption: predicated cellular targets which are known HCV host factors are shown in Supplementary Data **6**  Supplementary Data 6

Genes (57): MAPK1, SMAD7, CCN2, ETF1, CNOT6L, PRPF40A, RAB11A, SIK2, STX2, STMN2, SRFBP1, STIM2, MTURN, E2F2, TGFBR1, SYNRG, ATG5, TBCD, WDR37, UBE2J1, PARP11, STAT3, LDLR, ERC2, DDX3X, WIF1, NPAT, IGSF11, RBM22, MTMR10, AGPAT3, PKN2, ZNF148, KCNA1, ZEB1, ATP11A, TRRAP, CXCL12, NOS1AP, USP42, CNOT2, CAMTA2, SLC11A1, PROX1, SRI, DNAJB1, ARHGEF7, PPARA, CNOT1, TMEM135, PTEN, ZNRF2, PLA2G4C, CISH, RGPD5, CHKA, KMT5B
Column: 41467_2017_1954_MOESM9_ESM.xlsx-Sheet1-hsa-miR-181a
Caption: predicated cellular targets which are known HCV host factors are shown in Supplementary Data **6**  Supplementary Data 6

Genes (17): GLG1, AKAP19, CD209, SMAD6, IGSF11, SMURF1, CLDN1, RGPD5, SYNRG, ISG20, KCNA1, G3BP1, FBXL2, ZEB1, TRIM62, DENND6A, IL10RB
Column: 41467_2017_1954_MOESM9_ESM.xlsx-Sheet1-hsa-miR-196a
Caption: predicated cellular targets which are known HCV host factors are shown in Supplementary Data **6**  Supplementary Data 6

Genes (27): KMT5B, CDC42, HIPK3, TOP1, DDX3X, RAB5A, PPARA, NOS1AP, SMAD6, TWIST1, ELFN2, CNOT2, KCNA1, PTEN, EIF2AK2, RAB14, SH3TC1, ADAMTS4, HNRNPA1, ARF1, SMAD7, ERC2, TPM4, AP3B1, KCNJ3, CHKA, IRF1
Column: 41467_2017_1954_MOESM9_ESM.xlsx-Sheet1-hsa-miR-25
Caption: predicated cellular targets which are known HCV host factors are shown in Supplementary Data **6**  Supplementary Data 6

Paper: PMC5702611 (part 2 of 2)
